Paper: PMC3815558
Gene lists read by software from the paper's tables and supplementary files (Rummagene). Names were converted to human gene symbols, whatever the organism studied; row order is not kept.

Column: v1.xml-Table_1-MMP
Genes (7): MMP13 MMP14 MMP2 MMP3 MMP7 MMP8 MMP9
